Paper: PMC7785291 (part 1 of 2)
Gene lists read by software from the paper's tables and supplementary files (Rummagene). Names were converted to human gene symbols, whatever the organism studied; row order is not kept.

Column: elife-58662-supp3.csv--human_gene_names_primary
Caption: for each Z-score using the pnorm distribution function available in the R Stats Package (v**3**)  Table showing orthogroups and proteins with PSMs identified by APMS with Dnai2
Genes (574): AARS1, AASS, ABCF1, ABCF2, ACAA2, ACADL, ACADM, ACADS, ACADSB, ACAT1, ACLY, ACO2, ACOT13, ACTR2, ADNP, ADRM1, ADSL, AFG3L2, AGK, AGL, AHCY, AIFM1, AIMP1, AIMP2, AK2, AKAP6, AKT1S1, ALDH6A1, ALDH7A1, ALDH9A1, AMT, ANXA1, ANXA3, ANXA4, AP2M1, APEX1, API5, APMAP, APOO, ARID1B, ASPSCR1, ATG3, ATIC, ATP5F1A, ATP5F1B, ATP5F1C, ATP5F1D, ATP5IF1, ATP5MG, ATP5PD, ATP6V1A, ATP6V1H, ATXN10, BAG6, BAZ1A, BCAP31, BDH1, BRI3BP, BSG, BTF3L4, C1QBP, C9, CAPZB, CARM1, CARS1, CCDC124, CCT2, CCT3, CCT4, CCT5, CCT7, CCT8, CD63, CDC37, CDC42, CDV3, CHAF1A, CHCHD3, CIRBP, CISD1, CISD3, CKAP5, CLINT1, CLNS1A, CLTA, CNDP2, CNOT1, COA3, COMMD1, COPA, COPB1, COPB2, COQ3, COX14, COX15, COX4I2, COX5A, COX6C, COXFA4L2, CPNE1, CPT2, CS, CSE1L, CTNNB1, CTU2, CUL1, CYC1, CYCS, DAPL1, DARS1, DBNL, DCTN1, DCTN2, DDOST, DDX20, DECR1, DECR2, DHODH, DHRS7, DHTKD1, DLD, DLGAP5, DLST, DNAAF1, DNAAF10, DNAAF5, DNAAF8, DNAI1, DNAI2, DNAJA2, DNAJC19, DNAJC2, DNMT1, DNPEP, DRG1, DYNC1H1, DYNLT5, DYSF, ECHDC3, ECHS1, ECPAS, EEA1, EEF1B2, EEF1G, EEF2, EIF2A, EIF2B4, EIF2B5, EIF2S1, EIF2S2, EIF3A, EIF3B, EIF3D, EIF3E, EIF3G, EIF3H, EIF3I, EIF3K, EIF3L, EIF4G1, EIF5, EIF5B, ELAVL1, ELP1, ELP3, ENDOD1, EPB41L2, EPRS1, ESPL1, ETFA, ETFB, ETFDH, EXOC1, F11R, FABP4, FAM162A, FAM3C, FARSA, FARSB, FBXO40, FECH, FH, FKBP10, FKBP2, FOCAD, FTCD, GADD45GIP1, GART, GATAD2A, GBA2, GCN1, GET3, GFUS, GLRX, GLRX3, GLRX5, GPA33, GPI, GPNMB, GPS1, GPX7, GRHPR, GTF2F2, GTPBP10, GTPBP6, HABP4, HADH, HADHA, HADHB, HAL, HAS1, HBZ, HCFC1, HDLBP, HDX, HEBP2, HIBADH, HMGB2, HMGB3, HMGN1, HMGN2, HNRNPAB, HSD17B10, HSD17B8, HSDL2, HSPA5, HSPA9, HSPD1, HSPE1, HTT, HUWE1, IARS1, IDH3A, ILF3, IMMT, IPO9, ITGB1, IVD, JHY, JUP, KARS1, KHSRP, KIF3A, KLHDC4, KPNB1, KRT8, KTN1, L2HGDH, LAP3, LARS1, LASP1, LGALS12, LGALS3, LIG1, LIN28A, LMAN1, LMF2, LNPK, LRPPRC, LRRC19, LRRC40, LSM6, MARCKS, MCCC1, MCCC2, MCM2, MCM3, MCM4, MCM5, MCM6, MCUB, MDH1, MDH2, METAP2, MGST3, MIF, MLEC, MOGS, MPC1, MPC2, MRPL12, MRPL14, MRPL15, MRPL21, MRPL22, MRPL23, MRPL39, MRPL43, MRPL9, MRPS16, MT-CO2, MT-ND5, MTDH, MVB12A, MVP, NAA50, NAMPT, NASP, NCAPG, NDUFA10, NDUFA13, NDUFA6, NDUFA7, NDUFA9, NDUFB10, NDUFB8, NDUFS1, NDUFS2, NDUFS3, NDUFS5, NDUFS6, NDUFS7, NDUFV1, NDUFV2, NEMF, NEU1, NMD3, NME8, NNT, NOLC1, NPEPL1, NPEPPS, NPL, NPM1, NSF, NTAQ1, NUCKS1, NUCLEOLIN, NUFIP2, NUP205, NUP214, NUP93, OAT, OCIAD1, OGT, OTOGL, OXCT1, PABPC1L, PAICS, PAPPA, PARK7, PARP1, PC, PCBP3, PCCA, PCCB, PCM1, PCNA, PDAP1, PDCD6IP, PDF, PDHB, PDIA3, PDIA4, PDIA5, PDIA6, PFN1, PGAM5, PGD, PHB1, PHB2, PIN4, PITPNB, PITRM1, PLEKHM3, PLRG1, POLD1, POLD3, POLR2A, POLR2B, PPIB, PPM1G, PPP1R13L, PRDM5, PRDX4, PRDX6, PRKCSH, PRPF38B, PRPF8, PSMA1, PSMA2, PSMA3, PSMA4, PSMA5, PSMA6, PSMB1, PSMB2, PSMB6, PSMC1, PSMC2, PSMC3, PSMC4, PSMC5, PSMC6, PSMD1, PSMD11, PSMD13, PSMD14, PSMD2, PSMD4, PSMD7, PSMD8, PTCD3, PTGR1, PYCR3, RAB7A, RACK1, RAN, RANBP1, RARS1, RBM22, RBM25, REEP4, REEP5, RFC2, RFC5, RFX4, RIDA, RNF113A, RNF123, RNMT, RPA1, RPIA, RPL10A, RPL11, RPL12, RPL13, RPL14, RPL15, RPL17, RPL18, RPL18A, RPL19, RPL22, RPL23, RPL23A, RPL24, RPL29, RPL30, RPL31, RPL38, RPL4, RPL5, RPL6, RPL7, RPL7A, RPL8, RPLP2, RPN1, RPN2, RPS11, RPS13, RPS14, RPS15, RPS15A, RPS16, RPS17, RPS18, RPS19, RPS2, RPS20, RPS21, RPS23, RPS25, RPS3, RPS3A, RPS4X, RPS5, RPS6, RPS7, RPS8, RPSA, RRM1, RTCA, RTCB, RTN3, RUVBL1, RUVBL2, SARNP, SCAMP2, SCAMP3, SCCPDH, SDCBP, SDHA, SEC22B, SEC61B, SEPTIN12, SEPTIN2, SERPINI2, SF3A1, SF3B3, SFPQ, SKIC3, SLC12A9, SLC25A11, SLC25A20, SLC25A3, SLC2A2, SMNDC1, SND1, SNRNP40, SNRPA1, SNRPD2, SNW1, SNX9, SPCS3, SRP72, SRRT, SRSF2, SRSF5, SSBP1, ST14, STBD1, STIP1, STOML2, SUB1, SULT6B1, SUPT16H, SUPT5H, SURF4, TALDO1, TBCD, TCP1, TIAL1, TIMM44, TIMM50, TMEM214, TMX2, TOGARAM2, TOMM20, TOMM22, TOMM70, TPI1, TPR, TRIM28, TRIM29, TRIP12, TRMT6, TSG101, TSGA10, TSPAN3, TTC28, TUFM, TXNDC5, TXNDC9, UBA52, UBR5, UBXN10, UCHL1, UCHL3, UFSP2, UMPS, UPK3A, UQCRC2, UROC1, USP10, USP14, USP5, USP7, VAC14, VAMP3, VAT1, VBP1, VCL, VCP, VIRMA, VWA5A, WARS1, WIPF2, WLS, YBX1, YBX2, YIF1B, YWHAE

Column: elife-58662-supp2.csv--human_gene_names_primary
Caption: important positive control (Circled in Figure 3—figure supplement 1C, E; see Supplementary files 1, **2**)  Table showing orthogroups and proteins with PSMs identified by APMS with Wdr78
Genes (1821): A2ML1, AAAS, AAMP, AAR2, AARS1, AARS2, AARSD1, AASS, ABAT, ABCB7, ABCE1, ABCF1, ABCF2, ABCF3, ABHD10, ABHD14B, ABHD16A, ACAA1, ACAA2, ACAD8, ACADL, ACADM, ACADS, ACADSB, ACAN, ACAT1, ACAT2, ACBD3, ACBD6, ACLY, ACO2, ACOD1, ACOT13, ACOT9, ACOX3, ACP1, ACSL1, ACTR10, ACTR2, ACTR5, ADAM10, ADAR, ADCY1, ADD1, ADK, ADNP, ADPGK, ADPRH, ADPRHL1, ADRM1, ADSL, AFDN, AFG3L2, AGK, AGL, AGPAT3, AGPS, AHCY, AHSA1, AIFM1, AIMP1, AIMP2, AK2, AKR1A1, AKT1S1, ALAD, ALDH18A1, ALDH6A1, ALDH7A1, ALDH9A1, ALG3, ALG8, ALKBH3, ALKBH8, ALYREF, AMACR, AMDHD1, AMT, ANAPC1, ANAPC4, ANAPC5, ANAPC7, ANGPTL5, ANGPTL7, ANKFY1, ANKLE2, ANKMY2, ANKRD28, ANKS1A, ANLN, ANP32E, ANXA1, ANXA3, ANXA4, ANXA5, AP2M1, AP2S1, AP3D1, APAF1, APEX1, API5, APMAP, APOO, APOOL, APPL1, APPL2, AQR, ARCN1, ARFGAP1, ARFGAP3, ARFIP1, ARHGAP35, ARHGEF1, ARHGEF12, ARHGEF2, ARIH1, ARIH2, ARL1, ARL3, ARL6IP5, ARMC6, ARMC8, ARPC2, ARPC3, ARPC4, ARPC5, ARRDC1, ASMTL, ASPH, ASPSCR1, ATAD3B, ATF7IP, ATG3, ATG5, ATG7, ATIC, ATP13A1, ATP5F1A, ATP5F1B, ATP5F1C, ATP5F1D, ATP5ME, ATP5MG, ATP5PD, ATP6V1A, ATP6V1D, ATP6V1G1, ATP6V1H, ATPAF2, ATR, ATXN10, AVL9, B3GALT5, B4GALT3, BAG6, BAX, BAZ1A, BAZ1B, BBS7, BCAP31, BCKDHA, BCKDHB, BCL2L13, BCO2, BDH1, BDH2, BIRC6, BKGD, BLMH, BOD1L1, BOP1, BPHL, BPNT1, BPNT2, BSDC1, BSG, BTAF1, BUB1, BUB3, BYSL, C19orf47, C1QBP, C22orf23, C2CD5, C9, CACHD1, CALU, CAPN8, CAPNS1, CAPRIN1, CAPZB, CARM1, CARS1, CARS2, CASP3, CASP6, CASP7, CAST, CAT, CBR4, CBX3, CCDC124, CCDC134, CCDC6, CCT2, CCT3, CCT4, CCT5, CCT7, CCT8, CD53, CD63, CDC16, CDC23, CDC25C, CDC27, CDC37, CDC42, CDC45, CDC5L, CDC73, CDH26, CDK1, CDK5RAP3, CDK7, CDKAL1, CDV3, CENPE, CENPU, CEP192, CERT1, CFAP20, CFAP44, CFAP91, CHAF1A, CHAF1B, CHAMP1, CHCHD3, CHORDC1, CHTF18, CHTOP, CIAO1, CIAO3, CIAPIN1, CIMAP2, CIP2A, CIRBP, CISD1, CISD2, CKAP4, CKAP5, CLEC16A, CLINT1, CLNS1A, CLPP, CLPTM1, CLPX, CLTB, CLUH, CLYBL, CMPK1, CNBP, CNDP2, CNOT1, CNOT10, CNPY3, COG1, COG3, COG4, COG5, COG6, COG7, COIL, COL24A1, COPA, COPB1, COPB2, COPE, COPS2, COPS3, COPS4, COPS5, COPS6, COPZ1, COQ3, COQ4, COQ5, COQ6, COQ7, COQ9, CORO7, COX14, COX15, COX4I2, COX6C, COXFA4L2, CPAP, CPNE1, CPSF1, CPSF2, CPSF3, CPT2, CPVL, CRK, CRKL, CRNKL1, CRYZ, CRYZL1, CS, CSDE1, CSE1L, CSNK1A1, CSNK2B, CSTB, CSTF1, CSTF2, CSTF3, CTBS, CTNNB1, CTR9, CTSA, CTSB, CTSC, CTTN, CTU1, CTU2, CUL1, CUL2, CUL3, CUL5, CUZD1, CWF19L1, CXADR, CYB5A, CYC1, CYCS, CYFIP1, CYP20A1, CYRIA, D2HGDH, DAD1, DAO, DAP3, DAPL1, DARS1, DARS2, DBI, DBNL, DBR1, DCAF1, DCAF8, DCP2, DCTD, DCTN1, DCTN2, DCTN4, DCXR, DDAH1, DDAH2, DDB1, DDOST, DDRGK1, DDX1, DDX18, DDX20, DDX4, DDX42, DDX6, DECR1, DECR2, DENND4C, DENR, DERA, DGLUCY, DHDH, DHODH, DHRS11, DHRS12, DHRS13, DHRS7, DHTKD1, DHX15, DHX36, DHX9, DIABLO, DIAPH1, DIS3, DIS3L, DIS3L2, DLD, DLGAP5, DLST, DMAC2L, DMAP1, DNA2, DNAAF1, DNAAF10, DNAAF5, DNAH10, DNAH2, DNAI1, DNAI2, DNAI4, DNAI7, DNAJA2, DNAJC13, DNAJC17, DNAJC19, DNAJC2, DNAJC7, DNAJC9, DNM1L, DNMT1, DNPEP, DOCK1, DOP1B, DPAGT1, DPCD, DPH6, DPM1, DPP3, DRG1, DRG2, DSCC1, DTYMK, DUSP12, DUT, DYM, DYNC1H1, DYNLT1, DYNLT2B, DYSF, ECD, ECH1, ECHDC1, ECHDC3, ECHS1, ECPAS, ECSIT, ECT2, EDC4, EDEM2, EDEM3, EEA1, EEF1B2, EEF1E1, EEF1G, EEF2, EEFSEC, EFHC2, EFL1, EFTUD2, EHHADH, EIF2A, EIF2AK3, EIF2B1, EIF2B2, EIF2B3, EIF2B4, EIF2B5, EIF2D, EIF2S1, EIF2S2, EIF3A, EIF3B, EIF3D, EIF3E, EIF3F, EIF3G, EIF3H, EIF3I, EIF3J, EIF3K, EIF3L, EIF3M, EIF4A3, EIF4E, EIF4E3, EIF4G1, EIF4H, EIF5, EIF5B, ELAC2, ELAVL1, ELAVL3, ELOB, ELOC, ELP1, ELP2, ELP3, ELP4, ELP5, EMC1, EMC2, EML1, EML2, ENAH, ENDOD1, ENOSF1, EPB41L2, EPRS1, ERAL1, ERCC6L, ERGIC1, ERLEC1, ERMP1, ERP44, ESD, ETF1, ETFA, ETFB, ETFDH, ETHE1, EVC, EXD2, EXD3, EXOC1, EXOC1L, EXOC3, EXOC4, EXOC5, EXOC7, EXOSC10, EXOSC3, EXOSC4, EXOSC5, EXOSC7, EXOSC8, EXOSC9, F11R, FAAH, FAAH2, FABP4, FAF2, FAM114A1, FAM162A, FAM185A, FAM3C, FANCI, FANCM, FARSA, FARSB, FASTKD2, FBXO21, FDXR, FECH, FEN1, FGD4, FGFR3, FH, FIBP, FIG4, FIS1, FKBP10, FKBP2, FKBP3, FKBP8, FLAD1, FLII, FNTA, FNTB, FOCAD, FOXI2, FOXP4, FOXRED1, FRRS1, FTCD, FXN, G6PD, GAA, GABPA, GADD45GIP1, GAK, GALC, GALE, GALK1, GALK2, GALT, GAPVD1, GART, GATAD2A, GATB, GBA1, GBA2, GBE1, GBF1, GCAT, GCDH, GCLC, GCN1, GCNT4, GEMIN2, GEMIN4, GEMIN5, GEMIN7, GET3, GET4, GFM2, GFUS, GINS1, GIPC1, GLA, GLDC, GLG1, GLMN, GLMP, GLOD4, GLOD5, GLRX, GLRX3, GLRX5, GLUL, GMDS, GMFB, GMPPA, GMPS, GNAO1, GNL1, GNPAT, GOLGA3, GOLGA4, GOLGB1, GOLM1, GORASP2, GOT2, GPAA1, GPD2, GPHN, GPI, GPKOW, GPN1, GPN2, GPNMB, GPS1, GPX4, GPX7, GRHPR, GRIPAP1, GRN, GRPEL1, GRWD1, GSR, GSTCD, GSTK1, GSTZ1, GTF2B, GTF3A, GTPBP10, GTPBP6, GTSF1, GUCY2C, GUF1, GUSB, H2AX, H6PD, HABP4, HACL1, HADH, HADHA, HADHB, HAGH, HAL, HAS1, HAT1, HBS1L, HBZ, HCCS, HCFC1, HDHD3, HDLBP, HEATR3, HEBP2, HECTD1, HGH1, HGS, HIBADH, HIBCH, HIF1AN, HIP1R, HIVEP1, HM13, HMGB2, HMGB3, HNRNPA0, HNRNPAB, HNRNPD, HSD17B10, HSD17B12, HSD17B4, HSD17B7, HSD17B8, HSDL2, HSPA14, HSPA5, HSPA9, HSPBP1, HSPD1, HSPE1, HTATSF1, HTRA2, HTT, HUWE1, HYOU1, IARS1, IARS2, IBA57, IDE, IDH3A, IDI1, IFI30, IFT56, IFT74, IFT80, IFT88, IKBIP, IKBKG, ILF2, ILF3, IMMT, IMPDH1, IMPDH2, INO80D, INTS10, INTS11, INTS3, INTS4, IPO11, IPO13, IPO9, IQUB, IRF2BP2, ISOC1, ISOC2, IST1, ISY1, ITGB1, ITGB3BP, IVD, IVNS1ABP, IWS1, JAGN1, JUP, KARS1, KASH5, KATNB1, KCMF1, KCNJ13, KDM1A, KDSR, KHSRP, KIDINS220, KIF11, KIF15, KIF3A, KIFAP3, KIFBP, KLHDC4, KLHL6, KNTC1, KPNA1, KPNB1, KRTCAP2, KTN1, L2HGDH, LAMP1, LAP3, LARS1, LARS2, LAS1L, LASP1, LCMT1, LEMD1, LETM1, LGALS12, LGALS3, LIG1, LIN28A, LMAN1, LMF2, LNPK, LONP1, LRPAP1, LRPPRC, LRRC1, LRRC40, LRRC47, LRRK1, LSM14A, LSM4, LSM6, LSM7, LSM8, LSS, LTA4H, LTN1, LYPLAL1, LYRM4, LYSMD2, LZTFL1, M6PR, MACROD1, MACROD2, MAD1L1, MAD2L1, MADD, MAEA, MAIP1, MALT1, MAN2C1, MANF, MAP3K8, MAP4K4, MAP7D3, MARCKS, MBOAT7, MCAM, MCCC1, MCCC2, MCM2, MCM3, MCM4, MCM5, MCM6, MCM7, MCMBP, MCMDC2, MCU, MCUB, MDH1, MDH2, ME2, MEAK7, MECR, MED24, MELK, METAP1, METAP2, METTL13, METTL3, MGST3, MIB1, MICOS13, MICU1, MIER1, MIF, MIPEP, MLEC, MMAB, MMP21, MMS19, MMUT, MNMIP1, MOB4, MOCS3, MOGS, MON2, MOV10, MPC2, MPI, MPP1, MRI1, MRPL1, MRPL10, MRPL11, MRPL12, MRPL13, MRPL15, MRPL16, MRPL17, MRPL18, MRPL19, MRPL2, MRPL21, MRPL22, MRPL23, MRPL24, MRPL27, MRPL28, MRPL3, MRPL32, MRPL37, MRPL38, MRPL39, MRPL4, MRPL43, MRPL45, MRPL47, MRPL49, MRPL53, MRPL58, MRPL9, MRPS10, MRPS11, MRPS14, MRPS16, MRPS17, MRPS18A, MRPS2, MRPS21, MRPS22, MRPS23, MRPS25, MRPS26, MRPS27, MRPS28, MRPS30, MRPS31, MRPS34, MRPS35, MRPS5, MRPS7, MRPS9, MRRF, MRTO4, MSH2, MSH6, MSTO1, MT-CO2, MT-ND1, MT-ND2, MT-ND3, MTAP, MTDH, MTHFSD, MTIF3, MTOR, MTPAP, MTR, MTREX, MTX2, MVP, MYEF2, MYG1, MYL6, NAA25, NAA35, NAA40, NAA50, NADK2, NADSYN1, NAE1, NAF1, NAGA, NAGK, NAMPT, NANS, NAPG, NARS1, NASP, NAXD, NAXE, NBAS, NCAN, NCAPD2, NCAPD3, NCAPG, NCAPG2, NCAPH, NCBP1, NCDN, NCKIPSD, NCLN, NCSTN, NDC1, NDUFA10, NDUFA11, NDUFA12, NDUFA13, NDUFA2, NDUFA5, NDUFA6, NDUFA7, NDUFA8, NDUFA9, NDUFAF3, NDUFAF4, NDUFAF7, NDUFB10, NDUFB4, NDUFB5, NDUFB8, NDUFB9, NDUFS1, NDUFS2, NDUFS3, NDUFS4, NDUFS5, NDUFS6, NDUFS7, NDUFS8, NDUFV1, NDUFV2, NECTIN2, NEDD8, NEK2, NELFB, NELFE, NEMF, NEU1, NF1, NFU1, NGLY1, NHSL2, NIF3L1, NINL, NIT2, NLE1, NMD3, NME3, NME4, NME8, NMRAL1, NNT, NOB1, NOLC1, NONO, NOP56, NOP58, NPC1L1, NPEPL1, NPEPPS, NPL, NPLOC4, NPM1, NPM2, NPM3, NR6A1, NRBP1, NSDHL, NSF, NSUN2, NT5DC1, NTAQ1, NUCLEOLIN, NUDC, NUDCD1, NUDCD3, NUDT9, NUP107, NUP133, NUP153, NUP155, NUP160, NUP188, NUP205, NUP214, NUP43, NUP50, NUP54, NUP58, NUP85, NUP88, NUP93, NUP98, NXF1, OAT, OCIAD1, OCLN, ODAD2, ODAD4, ODR4, OGA, OGT, OLA1, OPA1, OPA3, OPLAH, ORC2, ORC3, ORC4, ORC5, OSBPL9, OSGEP, OSTC, OTOGL, OTUB1, OTULIN, OXCT1, OXSM, P3H1, PABPC1L, PABPN1L, PAF1, PAFAH1B1, PAFAH1B2, PAICS, PALM2AKAP2, PAN2, PANK4, PAQR3, PARK7, PARN, PARP1, PARP14, PARS2, PASK, PBDC1, PBK, PC, PCBD2, PCBP3, PCCA, PCCB, PCID2, PCMT1, PCNA, PCYOX1, PDAP1, PDCD4, PDCD6IP, PDE12, PDF, PDHB, PDIA3, PDIA4, PDIA5, PDIA6, PDLIM5, PDP1, PDPR, PEBP1, PECR, PELP1, PEPD, PEX14, PEX16, PFAS, PFN1, PFN2, PGAM5, PGD, PGGHG, PGGT1B, PGM3, PGRMC1, PGRMC2, PHAX, PHB1, PHB2, PHF10, PHGDH, PHKB, PHPT1, PHYHD1, PI4KB, PIGS, PIGT, PIH1D1, PIK3CG, PIK3R4, PIP4K2C, PISD, PITHD1, PITPNB, PITRM1, PLAA, PLBD2, PLCB4, PLK1, PLPBP, PLRG1, PMPCA, PNMA1, PNOC, PNPLA8, POGLUT1, POGLUT3, POLA1, POLA2, POLD1, POLD2, POLD3, POLDIP2, POLDIP3, POLE, POLE2, POLR1A, POLR1C, POLR2A, POLR2B, POLR2C, POLR2E, POLR2H, POLR2K, POLR3A, POLR3B, POLR3D, POLR3E, POLRMT, POR, PPAT, PPCS, PPIB, PPID, PPIH, PPIL3, PPM1A, PPM1B, PPM1G, PPME1, PPOX, PPP1CB, PPP1CC, PPP1R13L, PPP1R7, PPP4C, PPP4R2, PPP5C, PPP6C, PPT1, PPTC7, PRDX3, PRDX4, PRDX5, PRDX6, PREP, PRIM2, PRKAA1, PRKCSH, PRKDC, PRMT3, PRMT5, PROM1, PROM2, PRPF19, PRPF31, PRPF38B, PRPF39, PRPF6, PRPF8, PRRC2C, PRSS16, PRXL2A, PRXL2B, PSAP, PSAT1, PSMA1, PSMA2, PSMA3, PSMA4, PSMA5, PSMA6, PSMB1, PSMB2, PSMB3, PSMB4, PSMB6, PSMC1, PSMC2, PSMC3, PSMC4, PSMC5, PSMC6, PSMD1, PSMD10, PSMD11, PSMD12, PSMD13, PSMD14, PSMD2, PSMD3, PSMD4, PSMD5, PSMD6, PSMD7, PSMD8, PSMD9, PSME1, PSME2, PSME3, PSME4, PTCD3, PTER, PTGES2, PTGES3, PTGR1, PTGR2, PTGR3, PTPA, PTPN23, PTPN9, PTRH2, PUF60, PUS1, PUS7, PWP1, PYCR3, QDPR, QPCT, RAB10, RAB11A, RAB11B, RAB14, RAB18, RAB21, RAB23, RAB24, RAB28, RAB29, RAB32, RAB3GAP1, RAB3GAP2, RAB5B, RAB7A, RABEP1, RABGGTA, RABGGTB, RACK1, RAD50, RADX, RAE1, RALBP1, RAN, RANBP1, RANGAP1, RAP1GDS1, RAPH1, RARS1, RASA1, RBCK1, RBFA, RBM22, RBM33, RBM39, RBM45, RBM47, RBM8A, RBP2, RCC1, RCC2, RCN2, RCN3, REEP5, REEP6, RETREG3, REXO2, RFC1, RFC2, RFC3, RFC4, RFC5, RFX2, RHEB, RHEBL1, RHOA, RIDA, RIF1, RINT1, RIOK3, RNASEH2A, RNF112, RNF14, RNLS, RNMT, ROMO1, RPA1, RPAP1, RPAP3, RPIA, RPL10A, RPL11, RPL12, RPL13, RPL14, RPL15, RPL17, RPL18, RPL18A, RPL19, RPL21, RPL22, RPL23, RPL23A, RPL24, RPL27A, RPL28, RPL29, RPL30, RPL31, RPL34, RPL35, RPL35A, RPL36, RPL37A, RPL38, RPL4, RPL5, RPL6, RPL7, RPL7A, RPL8, RPLP1, RPLP2, RPN1, RPN2, RPP40, RPS11, RPS12, RPS13, RPS14, RPS15, RPS15A, RPS16, RPS17, RPS18, RPS19, RPS2, RPS20, RPS21, RPS23, RPS24, RPS25, RPS28, RPS3, RPS3A, RPS4X, RPS5, RPS6, RPS6KA3, RPS7, RPS8, RPS9, RPSA, RPTOR, RRBP1, RRM1, RSU1, RTCA, RTCB, RTL9, RTN3, RTN4, RTN4IP1, RTRAF, RUVBL1, RUVBL2, RYBP, S100A11, SAAL1, SACM1L, SAE1, SAMD11, SAMM50, SARDH, SARNP, SART3, SBDS, SCAMP2, SCAMP3, SCCPDH, SCEL, SCFD1, SCFD2, SCO1, SCP2, SCYL1, SCYL2, SDCBP, SDF4, SDHA, SDHB, SDR16C5, SDR39U1, SEC13, SEC22B, SEC61B, SEC62, SEC63, SELENOO, SEPTIN2, SEPTIN7, SERBP1, SERPINC1, SERPINH1, SETD6, SF1, SF3A1, SF3A3, SF3B1, SF3B2, SF3B3, SF3B4, SFPQ, SGPL1, SGTA, SH3BP4, SH3GLB1, SHOC2, SIRT5, SIVA1, SKA1, SKIC2, SKIC3, SKIC8, SLBP, SLC12A9, SLC25A10, SLC25A11, SLC25A20, SLC25A21, SLC25A3, SLC25A42, SLC26A9, SLC2A2, SLC2A9, SLC7A6OS, SLC7A9, SLCO5A1, SLMAP, SMARCAD1, SMARCB1, SMC2, SMC4, SMCHD1, SMG1, SMIM20, SMOX, SMYD2, SND1, SNRNP40, SNRPA1, SNRPD1, SNRPD2, SNRPD3, SNRPE, SNRPF, SNX5, SNX9, SOD1, SOD2, SORD, SP1, SP3, SPAG1, SPAG6, SPCS2, SPCS3, SPG7, SPIDR, SPR, SPTLC1, SRP54, SRP68, SRP72, SRPRA, SRPRB, SRPX2, SRRT, SRSF1, SRSF5, SSBP1, SSR1, SSR3, SSR4, SSRP1, SSU72, SSUH2, ST14, STAP1, STARD9, STAU1, STAU2, STBD1, STIM1, STIP1, STK36, STMN4, STOML2, STX12, STX7, SUB1, SUCLG1, SUGT1, SULT6B1, SUMF1, SUOX, SUPT16H, SUPT5H, SUPT6H, SURF4, SVIL, SYAP1, SYMPK, SYNGR1, SYPL1, TACC3, TALDO1, TARBP1, TARDBP, TAS2R40, TBC1D23, TBC1D24, TBC1D5, TBCB, TBCD, TBL1XR1, TCERG1, TCP1, TCP11L2, TDRKH, TENM1, TERB1, TES, TFG, TFIP11, TGM1, TGOLN2, TGS1, THADA, THG1L, THNSL2, THOC1, THOC2, THOC3, THUMPD3, TIA1, TIAL1, TIMELESS, TIMM13, TIMM29, TIMM44, TIMM50, TJP2, TM9SF3, TMED10, TMED2, TMEM126A, TMEM214, TMEM263, TMEM33, TMPO, TMX1, TMX2, TMX3, TNPO3, TOMM70, TONSL, TP53I3, TP53RK, TPI1, TPP2, TPR, TRABD, TRADD, TRAP1, TRAPPC11, TRAPPC12, TRAPPC13, TRAPPC4, TRAPPC8, TRIM28, TRIM29, TRIP11, TRIP12, TRIP13, TRIT1, TRMT10C, TRMT1L, TRMT6, TRMT61A, TRMU, TRNT1, TSC1, TSC2, TSFM, TSG101, TSHZ3, TSLIG1, TSLIG3C, TSN, TSNAX, TSPAN3, TSTD3P, TTC27, TTC5, TTC8, TTK, TTLL12, TUBA8, TUFM, TXN, TXNDC17, TXNDC5, TXNDC9, TXNL1, TXNRD2, TYMS, TYRP1, TYW2, U2AF2, UACA, UBA2, UBA5, UBE2I, UBE2K, UBE2N, UBE2V1, UBE3A, UBE3C, UBE4A, UBE4B, UBLCP1, UBR5, UBXN1, UBXN4, UCHL1, UCHL3, UCHL5, UEVLD, UFD1, UFL1, UFSP2, UGDH, UGP2, UMPS, UPB1, UPF1, UPF2, UPK1A, UPK3A, UQCC1, UQCR10, UQCRB, UQCRC2, UQCRQ, UROC1, UROD, USO1, USP10, USP14, USP19, USP24, USP39, USP40, USP47, USP48, USP5, USP7, USP8, VAC14, VAMP3, VAPB, VAT1, VBP1, VCL, VCP, VDAC1, VMA12, VMA22, VMP1, VPS11, VPS13A, VPS13C, VPS16, VPS18, VPS26C, VPS28, VPS29, VPS35, VPS35L, VPS36, VPS37A, VPS50, VPS51, VPS52, VPS53, VPS8, VPS9D1, VTA1, VWA5A, WAPL, WARS1, WARS2, WDHD1, WDR1, WDR18, WDR26, WDR33, WDR4, WDR44, WDR81, WDR91, WFS1, WLS, WNK3, XAB2, XPNPEP1, XPO1, XPO5, XPO6, XPOT, XRCC5, XRCC6, XRN2, YARS1, YBX1, YBX2, YIF1B, YWHAE, ZC3H10, ZC3H14, ZC3H15, ZC3HC1, ZCCHC8, ZFPL1, ZFPM1, ZMPSTE24, ZMYND10, ZMYND8, ZNF207, ZNF277, ZNF326, ZNF346, ZNF622, ZNF638, ZNHIT2, ZP2, ZPR1, ZSWIM9, ZWILCH, ZYX
